Paper: PMC6237593
Source: Rummagene, which extracts columns of genes from supplementary tables. Genes are given as human symbols even where the study used another organism, and not in the table's order.

Column: JCMM-22-5909-s001.docx-1-Genes
Caption: primer sequences for cloning the full length of Gal‐3 and CXCR2 are listed in **Table S1**  Click here for additional data file
Genes (30): CXCL10, LGALS4, CXCR3, CXCL5, CD44, GAPDH, ABCB1, ACKR3, CXCL11, ABCC1, CXCR2, LGALS1, CXCL1, CXCL3, CXCR5, LGALS2, CXCL6, CXCL16, PPBP, LGALS3, CXCL9, ABCG2, CXCR6, CXCL12, PROM1, LGALS8, LGALS9, CXCL8, CXCL13, CXCR4
